Paper: PMC11168449
Gene lists read by software from the paper's tables and supplementary files (Rummagene). Names were converted to human gene symbols, whatever the organism studied; row order is not kept.

Column: Supplementary_material-Suppl.1-s1.docx-1-Gene
Genes (6): TGM1 ABCA12 ALOX12B CYP4F22 ALOXE3 NIPAL4

Column: Supplementary_material-Suppl.1-s1.docx-2-Gene
Genes (6): TGM1 ALOXE3 ABCA2 NIPAL4 CYP4F22 ALOX12B
